Gene lists read by software from the paper's tables and supplementary files (Rummagene). Names were converted to human gene symbols, whatever the organism studied; row order is not kept.

Genes (58): CREBBP, U2AF2, MPL, CBL, IDH1, PHF6, SUZ12, DNMT3A, IDH2, EZH2, STAG2, RAD21, KIT, IKZF1, SMC3, ETNK1, SETBP1, TP53, ASXL1, CUX1, BCOR, ASXL2, PHIP, SETD2, CEBPA, PTPN11, PRPF8, BRAF, U2AF1, NPM1, CSF3R, KRAS, NRAS, SETDB1, ETV6, GATA2, WT1, GNAS, RUNX1, KDM6A, SMC1A, BRCC3, TET2, FLT3, GNB1, PPM1D, PRPF40B, EED, JAK2, SF3B1, PDS5B, BCORL1, EP300, CBLB, ZRSR2, NF1, SRSF2, CTCF
Column: 12933_2025_2626_MOESM1_ESM.docx-0-Gene_name

Genes (10): DNMT3A, NF1, ASXL2, SRSF2, PPM1D, ASXL1, TET2, TP53, BRCC3, SF3B1
Column: 12933_2025_2626_MOESM1_ESM.docx-1-

Paper: PMC11827465
